Paper: PMC7466725
Source: Rummagene, which extracts columns of genes from supplementary tables. Genes are given as human symbols even where the study used another organism, and not in the table's order.

Column: fncel-14-00239.nxml--Gene_symbol
Caption: al., 1994; Simons et al., 2013; Lossos et al., 2015; Al-Abdi et al., 2020 (**Table 1**)  Comparison of proteins identified in CNS myelin and disease genes associated with white matter pathologyALDH3A2ASPAATL1CTSDCNTNAP1CNPDNM2ERLIN2GFAPGLULHSPD1HEPACAMJAM3NIPA1ABHD12MBPMAGMOGNFASCPHGDHPSAT1PSAPPLP1TMEM63ATUBB4A
Genes (25): ERLIN2, NFASC, TMEM63A, ALDH3A2, JAM3, ASPA, MAG, CTSD, NIPA1, PSAT1, CNP, GFAP, ATL1, PHGDH, DNM2, MOG, MBP, PLP1, GLUL, HEPACAM, ABHD12, HSPD1, PSAP, CNTNAP1, TUBB4A
